Paper: PMC3510027
Source: Rummagene, which extracts columns of genes from supplementary tables. Genes are given as human symbols even where the study used another organism, and not in the table's order.

Column: pgen.1003042.s008.docx-0-siRNA_TARGET
Caption: Colored circles refer to Panel B. Additional results with relevant siRNAs are presented in **Table S2**  Results with Additional Isoforms and Components of R-Ras/RAF/MEK/ERK Pathway. Effects of siRNA knock-down of select R-Ras/RAF/MEK/ERK pathway components on caspase activation in STHdh Q111/Q111 cells are shown.(DOCX)  Click here for additional data file
Genes (16): AKT2, AKT3, PGGT1B, PIK3C2A, PIK3C2B, PIK3C2G, PIK3C3, PIK3CB, PIK3CD, PIK3CG, PIK3R1, PIK3R2, PIK3R3, PIK3R4, PPP2CA, PPP2CB

Column: pgen.1003042.s008.docx-0-siRNA_TARGET_1
Genes (15): ARAF, BRAF, HRAS, KRAS, MAP3K5, NRAS, PPP2R1A, PPP2R2A, PPP2R5B, PPP2R5C, PPP2R5E, ROCK1, ROCK2, STK3, STK4
